Paper: PMC12839534
Source: Rummagene, which extracts columns of genes from supplementary tables. Genes are given as human symbols even where the study used another organism, and not in the table's order.

Column: gkag004_supplemental_file.pdf-28-GENE
Genes (24): ARK2N, CEP135, CEP295, CEP97, CPSF2, DHX33, EMSY, HACE1, KIF24, KIF2A, LIN54, NNT, NSD1, PDS5A, RAD51D, RFC1, RPRD1A, SMC5, SUZ12, UBP1, XRN1, ZNF318, ZNF618, ZNF829
